Paper: PMC5182073 (part 2 of 2)
Gene lists read by software from the paper's tables and supplementary files (Rummagene). Names were converted to human gene symbols, whatever the organism studied; row order is not kept.

Column: aging-08-2936-s003.xlsx-cnr_gse37307-Gene_name
Caption: 2228 oligonucleotide probes corresponding to 2016 human genes involved in 334 intracellular signaling pathways (**Supplementary dataset S2**)
Genes (1755): ABI1, ABL1, ACAN, ACTA1, ACTA2, ACTB, ACTC1, ACTG2, ACTN1, ACTN2, ACTN3, ACTN4, ACVR1, ACVR2B, ACVRL1, ADAM17, ADCY1, ADCY10, ADCY2, ADCY3, ADCY6, ADCY7, ADCY8, ADCY9, ADD1, ADD3, ADORA1, ADRA1A, ADRA1B, ADRA1D, ADRA2B, ADRA2C, ADRB1, ADRB2, ADRB3, AFDN, AGO1, AHR, AIFM1, AIP, AKAP1, AKAP10, AKAP11, AKAP12, AKAP13, AKAP3, AKAP4, AKAP5, AKAP6, AKAP7, AKAP8, AKAP9, AKT1, AKT2, AKT3, ALK, ANAPC10, ANAPC13, ANAPC2, ANAPC5, ANGPT1, ANGPT2, ANGPT4, APAF1, APC, APH1A, APH1B, AR, ARAF, AREG, ARF6, ARFGAP1, ARFGAP3, ARFIP2, ARHGDIB, ARHGEF10, ARHGEF11, ARHGEF12, ARHGEF15, ARHGEF16, ARHGEF2, ARHGEF3, ARHGEF4, ARHGEF5, ARHGEF6, ARHGEF7, ARHGEF9, ARID1A, ARNT, ARRB1, ARRB2, ATF1, ATF2, ATF3, ATF4, ATF5, ATF6, ATF7, ATIC, ATM, ATP2C1, ATR, ATXN1, ATXN10, ATXN2, ATXN3, ATXN7, AURKA, AXIN1, AXL, BAD, BAK1, BAX, BCAP31, BCL10, BCL2, BCL2L1, BCL2L11, BCL9, BCR, BDNF, BHLHE40, BHLHE41, BID, BIRC2, BIRC3, BMAL1, BMP1, BMP15, BMP2, BMP3, BMP4, BMP5, BMP6, BMP7, BMP8A, BMP8B, BMPR1A, BMPR1B, BMPR2, BRCA1, BRF1, BTC, BTK, BTRC, CACNA1A, CACNA1B, CACNA1C, CACNA1D, CACNA1E, CACNA1F, CACNA1G, CACNA1H, CACNA1I, CACNA1S, CACNA2D1, CACNA2D2, CACNA2D3, CACNB1, CACNB2, CACNB3, CACNG1, CACNG2, CACNG3, CACNG4, CACNG5, CALM1, CAMK1, CAMK1G, CAMK2A, CAMK2B, CAMK2G, CAMK4, CAMKK2, CAPN1, CAPN11, CAPN2, CAPN3, CAPN5, CAPN6, CAPN7, CAPN9, CAPNS1, CARD10, CASP1, CASP10, CASP2, CASP3, CASP4, CASP5, CASP6, CASP7, CASP8, CASP9, CAV1, CAV2, CBL, CBY1, CCL1, CCL11, CCL13, CCL16, CCL17, CCL18, CCL19, CCL2, CCL20, CCL21, CCL22, CCL23, CCL24, CCL25, CCL27, CCL4, CCL5, CCL7, CCL8, CCN2, CCNA1, CCNA2, CCNB1, CCNB2, CCNC, CCND1, CCND2, CCND3, CCNE1, CCNF, CCNG1, CCNT1, CCNT2, CCR1, CCR10, CCR3, CCR4, CCR5, CCR6, CCR7, CCR8, CCR9, CCRL2, CD14, CD2, CD247, CD27, CD3D, CD3E, CD3G, CD4, CD40, CD40LG, CD70, CD79A, CD79B, CD80, CD86, CDC16, CDC23, CDC25A, CDC27, CDC37, CDC42, CDH1, CDH10, CDH11, CDH12, CDH13, CDH15, CDH16, CDH17, CDH18, CDH19, CDH2, CDH20, CDH22, CDH3, CDH4, CDH6, CDH7, CDH8, CDH9, CDK10, CDK16, CDK19, CDK2, CDK4, CDK5, CDK6, CDK7, CDK8, CDK9, CDKN1A, CDKN1B, CDKN2A, CEBPA, CEBPB, CEBPD, CER1, CES1, CFL1, CFLAR, CHEK1, CHEK2, CHRNA1, CHRNA10, CHRNA2, CHRNA3, CHRNA4, CHRNA5, CHRNA6, CHRNA9, CHRNB1, CHRNB2, CHRNB3, CHRNB4, CHRNE, CHRNG, CHUK, CISH, CLCA1, CLCA2, CLCA4, CLCN1, CLCN2, CLCN3, CLCN4, CLCN5, CLCN6, CLCN7, CLCNKB, CLEC11A, CLIC1, CLIC2, CLIC5, CLNS1A, CLOCK, CNGA1, CNGA3, CNGB1, CNGB3, CNKSR1, COL10A1, COL11A1, COL11A2, COL13A1, COL14A1, COL15A1, COL16A1, COL17A1, COL18A1, COL19A1, COL1A1, COL1A2, COL21A1, COL2A1, COL3A1, COL4A1, COL4A2, COL4A3, COL4A4, COL4A5, COL4A6, COL5A2, COL5A3, COL6A1, COL6A2, COL6A3, COL7A1, COL8A1, COL8A2, COL9A1, COL9A2, COL9A3, COPS5, CRADD, CREB1, CREBBP, CREM, CRHR1, CRHR2, CRK, CRKL, CRP, CRY1, CRY2, CSF1, CSF1R, CSF2, CSF2RA, CSF2RB, CSF3, CSF3R, CSK, CSNK1A1, CSNK1D, CSNK1E, CSNK1G1, CSNK1G2, CSNK1G3, CSNK2A1, CSNK2A2, CSNK2B, CTBP1, CTBP2, CTLA4, CTNNA1, CTNNB1, CUL2, CX3CL1, CX3CR1, CXCL1, CXCL10, CXCL11, CXCL12, CXCL13, CXCL14, CXCL2, CXCL3, CXCL5, CXCL6, CXCL8, CXCL9, CXCR1, CXCR2, CXCR3, CXCR4, CXCR5, CXCR6, CYCS, CYP17A1, CYP19A1, CYP2C19, DAAM1, DAAM2, DAP, DAXX, DBT, DCC, DCHS1, DCX, DDIT3, DDIT4, DDR2, DDX17, DFFA, DFFB, DGKZ, DIABLO, DIRAS3, DKK1, DKK2, DKK4, DLG4, DOCK1, DOK1, DOK2, DOK3, DOK4, DOK5, DRC4, DSCAM, DUSP1, DUSP10, DUSP14, DUSP3, DUSP4, DUSP6, DUSP7, DUSP9, DVL1, DVL2, DVL3, DYNLL1, ECM1, ECM2, EFEMP1, EFEMP2, EGF, EGFR, EGLN1, EGR1, EIF2AK3, EIF2B1, EIF2B2, EIF2B3, EIF2B4, EIF2B5, EIF2S1, EIF2S2, EIF2S3, EIF3B, EIF4B, EIF4E, EIF4EBP1, ELF1, ELK1, ELK3, ELK4, ELN, ELOB, ENDOG, EP300, EPHA1, EPHA2, EPHA3, EPHA4, EPHA5, EPHA7, EPHB1, EPHB2, EPHB3, EPHB4, EPHB6, EPO, EPOR, EPS8, EPYC, ERBB2, ERBB3, ERBB4, EREG, ESR2, ETS1, ETS2, EXO1, F2, F2RL3, FADD, FAS, FASLG, FASN, FBN1, FBN2, FBXW7, FCGR1A, FEN1, FERMT2, FGF1, FGF12, FGF13, FGF14, FGF16, FGF17, FGF18, FGF2, FGF20, FGF21, FGF22, FGF23, FGF3, FGF4, FGF5, FGF6, FGF7, FGF8, FGF9, FGFR1, FGFR2, FGFR3, FGFR4, FGR, FKBP1A, FKBP4, FLNA, FLNB, FLNC, FLT1, FLT3, FLT3LG, FLT4, FN1, FOS, FOSB, FOSL1, FOSL2, FOXH1, FOXO1, FOXO3, FPGS, FPR2, FRAS1, FRAT1, FRAT2, FRZB, FYB1, FYN, FZD1, FZD10, FZD2, FZD3, FZD4, FZD5, FZD6, FZD7, FZD9, GAB1, GAB2, GABRA1, GABRA2, GABRA3, GABRA5, GABRA6, GABRB1, GABRB2, GABRB3, GABRD, GABRG2, GABRG3, GABRQ, GART, GAS1, GAS2, GAS6, GATA1, GCFC2, GCGR, GDF10, GDF15, GDF2, GDF5, GDF9, GDNF, GFER, GFRA1, GFRA2, GFRA3, GFRA4, GH1, GH2, GHR, GHRH, GLI1, GMFG, GNA11, GNA12, GNA13, GNA14, GNA15, GNAI1, GNAI2, GNAI3, GNAL, GNAO1, GNAQ, GNAS, GNAT1, GNAT2, GNAZ, GNB1, GNB2, GNB3, GNB5, GNG11, GNG12, GNG13, GNG3, GNG4, GNG5, GNG7, GNGT1, GNRH1, GNRH2, GPLD1, GRAP2, GRB10, GRB14, GRB2, GRB7, GRIA1, GRIA2, GRIA3, GRIA4, GRID2, GRIK1, GRIK2, GRIK3, GRIN2A, GRIN2B, GRIN2C, GRK1, GRK2, GRK3, GRK4, GRK5, GRK6, GRM1, GRM2, GRM3, GRM4, GRM5, GRM6, GRM7, GRM8, GSK3A, GSK3B, GSN, GTF2A1, GTF2A2, GTF2B, GTF2E1, GTF2E2, GTF2F1, GTF2F2, GTF2H1, GTF2H3, GTF2H4, GTF2H5, GYS1, GYS2, GZMB, H3-3A, H3-4, H3C1, H3C11, H3C2, H3C3, H3C6, H3C7, H3C8, HAPLN1, HAPLN2, HAT1, HBEGF, HCK, HDAC1, HDAC11, HDAC2, HDAC3, HDAC4, HDAC5, HDAC6, HDAC7, HDAC9, HDGF, HECW1, HELLS, HGF, HIF1A, HIF1AN, HLA-DMA, HLA-DMB, HLA-DOA, HLA-DOB, HLA-DPA1, HLA-DQA1, HLA-DQB1, HLA-DRA, HLA-DRB4, HLTF, HMGA1, HMGN1, HNF1A, HNF1B, HNF4A, HRAS, HRH4, HSP90AA1, HSPB1, HSPD1, HSPG2, HTRA2, HTT, IFNA1, IFNA10, IFNA14, IFNA16, IFNA17, IFNA2, IFNA21, IFNA4, IFNA5, IFNA7, IFNA8, IFNAR1, IFNAR2, IFNB1, IFNG, IFNGR1, IFNGR2, IGF1, IGF1R, IGF2R, IGFBP4, IHH, IKBKB, IKBKE, IKBKG, IL10, IL10RA, IL10RB, IL11, IL11RA, IL12A, IL12B, IL12RB1, IL12RB2, IL13, IL13RA1, IL13RA2, IL15, IL15RA, IL16, IL17A, IL17RA, IL17RC, IL18, IL18R1, IL19, IL1A, IL1B, IL1R1, IL1R2, IL2, IL20RA, IL21, IL22, IL22RA1, IL23A, IL24, IL26, IL2RA, IL2RB, IL2RG, IL3, IL3RA, IL4, IL4R, IL5, IL5RA, IL6, IL6R, IL6ST, IL7, IL7R, IL9, IL9R, ILK, IMPG1, INS, INSR, INSRR, IRAK1, IRAK3, IRAK4, IRF9, IRS1, IRS2, IRS4, ITCH, ITGA1, ITGA10, ITGA2, ITGA2B, ITGA3, ITGA4, ITGA5, ITGA6, ITGA7, ITGA8, ITGA9, ITGAE, ITGAL, ITGAM, ITGAV, ITGAX, ITGB1, ITGB2, ITGB3, ITGB4, ITGB5, ITGB7, ITGB8, ITK, ITPR1, ITPR2, ITPR3, JAK1, JAK2, JAK3, JUN, JUNB, JUND, KAT2B, KCMF1, KCNK1, KCNK10, KCNK12, KCNK13, KCNK15, KCNK2, KCNK3, KCNK5, KCNK7, KCNV1, KCNV2, KCTD12, KCTD13, KCTD15, KCTD2, KCTD3, KCTD5, KCTD9, KDELR1, KDELR2, KDELR3, KDR, KIT, KITLG, KLF10, KLRC3, KPNA1, KRAS, KREMEN2, LAMA1, LAMA2, LAMA3, LAMA4, LAMA5, LAMB1, LAMB2, LAMB3, LAMB4, LAMC1, LAMC2, LAMC3, LAMTOR3, LAT, LCK, LCP1, LCP2, LEF1, LEFTY1, LFNG, LIF, LIFR, LIMK2, LIMS2, LIPE, LIPF, LMNA, LMNB1, LMNB2, LMTK1, LMTK2, LRP5, LRP6, LTA, LTBP1, LTBP2, LTBP3, LTBP4, MAML1, MAML3, MAP1B, MAP2, MAP2K1, MAP2K2, MAP2K4, MAP2K5, MAP2K6, MAP2K7, MAP3K1, MAP3K10, MAP3K11, MAP3K12, MAP3K13, MAP3K14, MAP3K2, MAP3K3, MAP3K4, MAP3K5, MAP3K6, MAP3K7, MAP3K8, MAP3K9, MAP4K1, MAP4K2, MAP4K3, MAP4K4, MAP4K5, MAPK1, MAPK10, MAPK11, MAPK12, MAPK13, MAPK14, MAPK3, MAPK4, MAPK6, MAPK7, MAPK8, MAPK8IP1, MAPK8IP2, MAPK8IP3, MAPK9, MAPKAPK2, MAPKAPK3, MAPKAPK5, MAPT, MCF2L, MCM5, MDK, MDM2, MED1, MEF2A, MEF2C, MEF2D, MEP1B, MEPE, MERTK, MET, MFNG, MITF, MKNK1, MKNK2, MLH1, MLST8, MMP1, MMP10, MMP12, MMP13, MMP14, MMP15, MMP16, MMP2, MMP3, MMP7, MMP9, MMRN2, MRAS, MS4A1, MSH2, MSH6, MST1R, MTOR, MUC1, MUSK, MYC, MYD88, MYH10, MYH11, MYH13, MYH14, MYH15, MYH2, MYH3, MYH4, MYH6, MYH7, MYH7B, MYH8, MYH9, MYL1, MYL11, MYL12A, MYL12B, MYL2, MYL3, MYL4, MYL5, MYL6, MYL7, MYL9, MYLK, MYO10, MYO15A, MYO1A, MYO1B, MYO1C, MYO1D, MYO1E, MYO1F, MYO3A, MYO5A, MYO6, MYO7A, MYO9A, MYO9B, NACA, NCAN, NCK1, NCK2, NCOA1, NCOA2, NCOA3, NCOR1, NCOR2, NCSTN, NEDD8, NET1, NFAT5, NFATC1, NFATC3, NFATC4, NFE2L1, NFE2L2, NFKB1, NFKB2, NFKBIA, NFKBIB, NFKBIE, NGF, NGFR, NOS3, NOTCH1, NOTCH2, NOTCH3, NOTCH4, NPTN, NR0B1, NR3C1, NRAS, NRG1, NRG2, NRIP1, NRP1, NRP2, NTF3, NTN1, NTRK1, NTRK2, NTRK3, NUDT6, OGFR, OGN, OSM, OSMR, PAK1, PAK1IP1, PAK2, PAK3, PAK4, PAK5, PAK6, PAN2, PARP1, PARP11, PARP16, PARP3, PARP4, PARP6, PARP8, PARVA, PARVB, PAX6, PCNA, PDE3B, PDGFA, PDGFB, PDGFC, PDGFD, PDGFRA, PDGFRB, PDK1, PDPK1, PELP1, PENK, PER2, PER3, PF4, PF4V1, PFKFB3, PFKM, PGF, PHB2, PHKA1, PHKA2, PHKB, PHKG1, PHKG2, PIAS1, PIAS2, PIAS3, PIAS4, PIK3C2A, PIK3C2B, PIK3C2G, PIK3C3, PIK3CA, PIK3CB, PIK3CG, PIK3R1, PIK3R2, PIK3R3, PIK3R4, PIK3R5, PIM1, PIN1, PKIA, PKIG, PLA2G12A, PLA2G1B, PLA2G2A, PLA2G2D, PLA2G2E, PLA2G2F, PLA2G3, PLA2G4A, PLA2G4C, PLA2G5, PLA2G6, PLA2G7, PLCB1, PLCB2, PLCB3, PLCB4, PLCD1, PLCE1, PLCG1, PLCG2, PLCH1, PLCH2, PLD1, PLD2, PLD3, PLK1, PLN, PLS1, PLS3, PMAIP1, PML, PNLIP, POLA1, POLD1, POLE, POLR1B, POLR1C, POLR1D, POLR1E, POLR2A, POLR2B, POLR2C, POLR3D, POLR3F, POLR3K, POU2F1, PPARA, PPARD, PPARG, PPARGC1A, PPBP, PPP1CB, PPP1R10, PPP1R11, PPP1R12A, PPP1R12B, PPP1R13B, PPP1R14B, PPP1R15A, PPP1R1A, PPP1R2, PPP1R3A, PPP1R3C, PPP1R3D, PPP1R7, PPP1R8, PPP1R9A, PPP2CA, PPP2CB, PPP2R1A, PPP2R1B, PPP2R2A, PPP2R3A, PPP2R5A, PPP2R5B, PPP2R5C, PPP2R5D, PPP2R5E, PPP3CA, PPP3CB, PPP3CC, PPP3R1, PRF1, PRG2, PRG4, PRKAA1, PRKAA2, PRKACA, PRKACB, PRKACG, PRKAR1A, PRKAR1B, PRKAR2A, PRKAR2B, PRKCA, PRKCB, PRKCD, PRKCE, PRKCG, PRKCH, PRKCI, PRKCQ, PRKCZ, PRKD1, PRKD3, PRKDC, PRPS1, PSEN1, PSEN2, PSIP1, PSMA1, PSMA2, PSMA3, PSMA4, PSMA5, PSMA7, PSMB1, PSMB10, PSMB2, PSMB3, PSMB4, PSMB5, PSMB6, PSMB7, PSMB8, PSMB9, PSMC1, PSMC2, PSMC3, PSMC4, PSMC5, PSMC6, PSMD1, PSMD2, PSMD3, PSMD4, PSMD5, PSMD6, PSMD7, PTCH1, PTCH2, PTEN, PTGES3, PTGS1, PTGS2, PTK2, PTK2B, PTK7, PTN, PTPA, PTPN1, PTPN11, PTPN2, PTPN3, PTPN6, PTPRA, PTPRB, PTPRC, PXN, PYGB, PYGL, PYGM, PYGO1, RAB5A, RAC1, RAC2, RAC3, RAD51, RAF1, RALA, RALB, RALBP1, RALGDS, RAN, RAP1A, RAP1B, RAP2A, RAPGEF1, RAPGEF3, RAPGEF4, RASA1, RASA2, RASA3, RASGRF1, RASGRP1, RASGRP3, RB1, RBPJ, RBX1, REL, RELA, RELB, RET, RFC2, RFC3, RFC4, RFC5, RFNG, RGS1, RGS10, RGS11, RGS12, RGS13, RGS14, RGS16, RGS17, RGS19, RGS2, RGS20, RGS3, RGS4, RGS5, RGS6, RGS7, RGS9, RHEB, RHOA, RHOB, RHOD, RHOG, RHOH, RIN1, RIPK1, RIPK2, RND2, RND3, RNF8, ROCK1, ROCK2, ROR1, ROS1, RPA2, RPA3, RPS6, RPS6KA1, RPS6KA2, RPS6KA3, RPS6KA4, RPS6KA5, RPS6KA6, RPS6KB1, RPS6KB2, RPS6KC1, RRAS, RRAS2, RRM1, RRM2, RSU1, RXRA, RXRB, RXRG, RYK, RYR1, RYR2, RYR3, SAR1A, SAR1B, SCN10A, SCN11A, SCN1A, SCN1B, SCN2A, SCN3A, SCN3B, SCN4A, SCN5A, SCN7A, SCN9A, SCNN1A, SCNN1B, SCNN1D, SCNN1G, SEMA4G, SEMA5A, SFN, SGK1, SH2B1, SHC1, SHC2, SHC3, SIRPA, SIRT2, SKI, SKIL, SLC22A2, SLC2A4, SMAD1, SMAD2, SMAD3, SMAD4, SMAD5, SMAD6, SMAD9, SMARCA1, SMARCA2, SMARCA4, SMARCA5, SMARCAL1, SMARCB1, SMARCC1, SMARCC2, SMARCD1, SMARCD2, SMARCD3, SMARCE1, SMC3, SMO, SMPD1, SMPD2, SMPD3, SMURF1, SMURF2, SNAI1, SNAI2, SNW1, SOCS1, SOCS2, SOCS3, SOCS5, SOS1, SOS2, SP1, SPOCK1, SPOCK2, SPOCK3, SPON1, SPP1, SRC, SRF, STAT1, STAT2, STAT3, STAT4, STAT5A, STAT5B, STAT6, STK11, STUB1, SUMO1, SYK, TAB1, TAB2, TAF1, TAF10, TAF11, TAF13, TAF15, TAF2, TAF4, TAF5, TAF5L, TAF6, TAF6L, TAF7, TAF7L, TAF9B, TAOK2, TAT, TBP, TCF12, TCF15, TCF20, TCF21, TCF3, TCF4, TCF7, TCF7L1, TCF7L2, TEAD1, TEK, TESK1, TFAM, TGFA, TGFB1, TGFB1I1, TGFB2, TGFB3, TGFBR1, TGFBR2, TGFBR3, THPO, TIA1, TIAM1, TIE1, TIMP1, TIMP2, TIMP3, TIMP4, TLE1, TLE2, TLE3, TLN1, TLN2, TLR1, TLR2, TLR4, TLR5, TLR6, TLR7, TLR8, TMSB4X, TMSB4Y, TNC, TNF, TNFAIP6, TNFRSF10B, TNFRSF10C, TNFRSF10D, TNFRSF11A, TNFRSF12A, TNFRSF13B, TNFRSF14, TNFRSF17, TNFRSF1A, TNFRSF1B, TNFRSF21, TNFRSF25, TNFRSF4, TNFRSF8, TNFRSF9, TNFSF10, TNFSF11, TNFSF14, TNFSF18, TNFSF4, TNFSF9, TNKS2, TNNI1, TNNI2, TNNI3, TOP1, TOP2A, TP53, TP53AIP1, TP53BP2, TRADD, TRAF1, TRAF2, TRAF3, TRAF3IP2, TRAF5, TRAF6, TSC1, TSC2, TUBA4A, TUBA4B, TUBA8, TUBB1, TUBB2A, TUBB2B, TUBB4A, TUBB4B, TUBB6, TUBD1, TUBG1, TUBG2, TUBGCP2, TUBGCP3, TUBGCP5, TYK2, TYMP, TYMS, TYRO3, UBA1, UBA3, UBA5, UBB, UBC, UBE2A, UBE2B, UBE2C, UBE2D1, UBE2D2, UBE2D3, UBE2D4, UBE2E1, UBE2E3, UBE2G1, UBE2H, UBE2I, UBE2J1, UBE2L3, UBE2L6, UBE2M, UBE2Q1, UBE2V2, UBE3A, UBE3B, UBE3C, UBR2, UBR5, UBTF, UCN, USP1, USP10, USP11, USP12, USP13, USP14, USP16, USP18, USP19, USP20, USP21, USP25, USP29, USP3, USP32, USP33, USP34, USP36, USP39, USP4, USP46, USP47, USP48, USP49, USP5, USP53, USP6NL, USP7, USP8, USP9X, USP9Y, UTS2, VAV1, VAV2, VAV3, VCAN, VDAC1, VDAC2, VDAC3, VEGFA, VEGFB, VEGFC, WAS, WIF1, WNK1, WNT1, WNT10B, WNT11, WNT16, WNT2, WNT2B, WNT4, WNT5A, WNT5B, WNT6, WNT7A, WNT7B, WNT8B, WWP1, WWP2, XCL1, XCR1, XIAP, YAP1, YWHAB, YWHAE, YWHAH, YWHAQ, YWHAZ, ZAP70, ZEB1, ZNF354A

Column: aging-08-2936-s005.xlsx-mean_markerALL_ca_cnr-Unnamed_0; aging-08-2936-s005.xlsx-ALL_CNR_markers-Gene_name
Caption: 47 molecular pathways that had close to 1 AUC scores for the ALL-normal comparison (**Supplementary dataset S4**)
Genes (94): ABI1, ADCY6, ANAPC13, ANAPC2, ANAPC4, ANGPT2, ATP2C1, BHLHE40, CACNG1, CAMK2B, CCL27, CCR6, CDC16, CHRNA10, CHRNA2, COL5A2, CXCL11, DCC, DKK1, ECM2, FGF14, FGF23, FGF5, FGF6, FGF9, FGFR2, FZD3, GABRG2, GABRG3, GAS1, GNA13, GNAL, GNB1, GNG12, GRK5, H3-3A, H3C12, HAPLN1, HLA-DQA1, HSPA1A, IFNB1, IFNG, IKBKG, IL12RB2, IL6ST, IL7R, IRAK4, ITGB3, ITK, ITPR3, JAK1, JUND, KCNK12, KLRC3, LMTK1, MAPK11, MYH10, MYH9, MYO10, NRG2, PF4, PKIA, PPP1R10, PPP1R3B, PPP2CB, PPP2R5D, PSMA3, PSMA7, PYGO2, RAC2, RAC3, RACK1, RAPGEF3, RASA2, RGS14, RGS20, ROR1, SCN1B, SNAI2, SOCS1, SOS2, SPOCK1, SPP1, TCP1, TUBE1, UBA1, UBD, UBE2L6, UBR1, UBTF, USP21, USP46, WNK1, WNT4
